Paper: PMC13659732
Gene lists read by software from the paper's tables and supplementary files (Rummagene). Names were converted to human gene symbols, whatever the organism studied; row order is not kept.

Column: Supplementary_Data2.xlsx-Supplementary_Table_VIII-Unnamed_1
Genes (1767): AARS2, AASS, ABCA10, ABCA5, ABCC10, ABCC2, ABCC5, ABHD16B, ABTB1, ACAD10, ACAD11, ACAP1, ACAP3, ACBD4, ACCS, ACIN1, ACKR4, ACRBP, ACSBG2, ACTR5, ACYP1, ADAM11, ADAM8, ADAMTS10, ADAMTS13, ADAMTS14, ADAMTS6, ADARB1, ADAT2, ADAT3, ADCK5, ADCY6, ADGRF3, ADHFE1, ADM5, ADORA2A, AGAP3, AGAP4, AGAP5, AGAP6, AGBL2, AGER, AHI1, AHRR, AIFM2, AJM1, AKAP17A, AKAP8, AKAP8L, AKNA, AKR7A3, AKR7L, ALB, ALDH8A1, ALKBH6, ALOX12, ALS2CL, ALX3, AMH, AMN, AMY1A, AMY2A, AMY2B, AMZ1, ANAPC2, ANAPC4, ANKAR, ANKDD1A, ANKK1, ANKLE1, ANKMY1, ANKRD10, ANKRD13B, ANKRD13D, ANKRD16, ANKRD23, ANKRD24, ANKRD36, ANKRD36B, ANKRD49, ANKRD9, ANKS3, ANKZF1, ANO8, AOC2, AP1G2, AP4B1, AP5Z1, APBB3, ARAP1, ARFGAP1, ARFRP1, ARGLU1, ARHGAP27, ARHGAP33, ARHGAP39, ARHGAP4, ARHGAP45, ARHGAP8, ARHGAP9, ARHGEF1, ARHGEF10L, ARHGEF33, ARHGEF39, ARID3B, ARIH2, ARL13A, ARL16, ARL17A, ARL17B, ARMC12, ARMH1, ARRDC1, ARVCF, ASB14, ASB16, ASB6, ASGR1, ASIC3, ASIC4, ASMT, ASPDH, ASPG, ASPRV1, ASXL1, ATAD3B, ATAD5, ATAT1, ATG14, ATG16L2, ATG4B, ATG9B, ATP2A1, ATP6V1B1, ATP6V1C2, ATP8B3, ATXN2L, ATXN7L2, AVIL, AXDND1, AXIN1, AZIN2, B3GAT2, B4GALNT4, BAHCC1, BAIAP2L2, BANP, BBS5, BCAS4, BCL2L12, BCO2, BCS1L, BICDL2, BICRA, BNIP2, BORCS8-MEF2B, BRD1, BRD4, BRD8, BRD9, BRICD5, BRME1, BRPF1, BTAF1, BTBD16, BTBD19, BTN2A1, BTN2A2, BUD13, C1QTNF12, C1QTNF6, C5, C8G, CABLES2, CACNA1F, CACNA1I, CACNB1, CACNB3, CACTIN, CALCOCO1, CALML6, CAMSAP3, CAPN10, CAPN15, CAPN3, CAPN8, CAPRIN2, CAPS2, CARD14, CARD9, CARMIL3, CARNS1, CATSPER2, CATSPER3, CATSPERB, CATSPERE, CATSPERQ, CBLN3, CC2D1B, CCDC116, CCDC120, CCDC14, CCDC142, CCDC144A, CCDC146, CCDC150, CCDC154, CCDC157, CCDC17, CCDC174, CCDC18, CCDC183, CCDC191, CCDC28B, CCDC30, CCDC39, CCDC40, CCDC50, CCDC57, CCDC62, CCDC66, CCDC7, CCDC78, CCDC85B, CCDC88B, CCDC9, CCDC93, CCHCR1, CCNF, CCNL1, CCNL2, CCP110, CCR10, CD160, CDAN1, CDC25B, CDC37, CDCA3, CDCA4, CDCP2, CDH24, CDHR5, CDK10, CDK11A, CDK13, CDK18, CDK3, CDK5RAP1, CDK5RAP3, CDK9, CDKN2D, CDRT4, CEACAM19, CEL, CELF6, CEMP1, CENATAC, CENPT, CEP131, CEP152, CEP164, CEP170B, CEP250, CEP290, CEP295, CEP44, CEP72, CEP83, CEP95, CFAP119, CFAP157, CFAP43, CFAP44, CFAP53, CFAP70, CFAP73, CFAP96, CGB7, CHD2, CHFR, CHRNA10, CHST5, CHTF18, CHTOP, CIMAP1A, CIMIP2A, CIRBP, CLASRP, CLCF1, CLCN6, CLCNKA, CLDN15, CLDN9, CLEC12B, CLEC18A, CLEC18B, CLEC18C, CLEC2D, CLEC4F, CLHC1, CLK1, CLK2, CLK3, CLK4, CMTR1, CNGA4, CNIH2, CNKSR1, CNOT3, CNTRL, COL11A2, COL24A1, COL27A1, COL28A1, COL7A1, COLQ, COPS7B, CORO6, CORO7, CORT, COX19, COX6B2, CPAP, CPLX1, CPLX3, CPNE7, CPO, CPSF1, CPSF7, CPT1B, CRAMP1, CRB2, CREBZF, CROCC, CRTC1, CRTC2, CRYBB2, CRYBB3, CRYBG2, CRYGS, CSAD, CSNK1E, CSNK1G2, CSPP1, CTLA4, CTRC, CTRL, CTU1, CUBN, CUL9, CUZD1, CWC25, CXXC1, CYP2C8, CYP2D6, CYP2D7, CYP2E1, CYP2R1, CYP4Z1, CYP8B1, CYSRT1, CYTH2, D2HGDH, DAZAP1, DBF4B, DBH, DCAF15, DCAF4L1, DCAF8, DCST1, DCST2, DCUN1D2, DDIT3, DDX11, DDX17, DDX39A, DDX39B, DDX42, DDX5, DDX51, DDX55, DDX56, DEF8, DENND1C, DENND3, DENND4B, DFFB, DGCR8, DGKD, DGKZ, DHX16, DHX34, DHX35, DIDO1, DIS3L2, DLEC1, DMAP1, DMTF1, DNA2, DNAH1, DNAH14, DNAH17, DNAJB13, DNAJC2, DNAJC9, DNASE1L2, DNM1, DNMT3B, DOC2A, DOCK6, DOK3, DONSON, DOT1L, DPH1, DPH7, DPP9, DPY19L2, DRC3, DRC4, DRD4, DRICH1, DSN1, DUS3L, DUSP12, DUSP28, DVL1, DVL3, DXO, DYNC2I1, DYNLT2, DYNLT4, DZANK1, E2F6, E4F1, EBLN2, ECHDC2, EED, EEIG1, EFCAB10, EFCAB13, EFHC1, EGFL8, EHMT1, ELF2, ELL, ELMOD3, EME1, EME2, EML3, ENGASE, ENO3, ENTR1, EPOR, EPS8L2, ERAS, ERICH1, ERICH6, ERMARD, ERMN, ESR2, EVL, EWSR1, EXD3, EXOC3L1, EXOC3L4, EXOC7, EXOSC10, EXOSC2, EZH1, EZH2, FAAP100, FADS3, FAM131A, FAM153A, FAM156A, FAM170A, FAM186A, FAM186B, FAM193A, FAM193B, FAM209A, FAM209B, FAM219A, FAM221A, FAM227A, FAM228B, FAM24B, FAM76B, FANCA, FANCE, FANCG, FANK1, FASTK, FBF1, FBN3, FBP2, FBRSL1, FBXL12, FBXL19, FBXL6, FBXL8, FBXO43, FBXO44, FBXO46, FBXW10, FBXW10B, FCHSD1, FER1L5, FGF17, FHIP1B, FHOD1, FIGNL2, FKBP6, FLACC1, FLCN, FLRT1, FLYWCH1, FNBP4, FNDC8, FOXD4L4, FOXD4L6, FOXH1, FRMD8, FRS3, FSCN2, FTCD, FUS, FYRD1, GABBR1, GABRE, GABRR2, GAD1, GAL3ST2, GAPDHS, GARIN1A, GARIN1B, GARIN5B, GATA2, GATAD1, GATD1, GBA2, GCM1, GCNA, GDF9, GDPD3, GET4, GGA1, GGA3, GHRL, GIGYF1, GIPR, GJA9, GLCCI1, GLI4, GNB3, GNG3, GNRH1, GOLGA1, GOLGA6B, GOLGA6L10, GOLGA6L9, GOLGA8A, GOLGA8B, GPATCH1, GPC2, GPCPD1, GPR137C, GPR152, GPR17, GPR179, GPR25, GPR35, GPR61, GPSM1, GPT, GRB7, GRID2IP, GRIN1, GRIN2C, GRIPAP1, GRM2, GRM6, GRTP1, GSAP, GSDMB, GTF2H4, GTF2IRD1, GTF2IRD2, GTF3C5, GTPBP2, GTPBP3, GUCA1B, H1-10, H2AC15, H4C5, H4C9, HAGHL, HAL, HASPIN, HAUS3, HAUS5, HCN3, HDAC10, HDAC6, HDAC7, HDHD3, HEATR4, HEMK1, HEPHL1, HES4, HES7, HESX1, HEXD, HGFAC, HIC2, HINFP, HIP1R, HK3, HMGB2, HNRNPA2B1, HNRNPDL, HNRNPH1, HNRNPH3, HOOK2, HOXA2, HOXA3, HOXB3, HOXD4, HOXD9, HPS4, HPX, HROB, HSD17B3, HSD3B2, HSF2BP, HSF4, HSPA6, HSPBAP1, HTRA2, HUS1B, ICAM5, IDO2, IDUA, IER5L, IFI44, IFITM5, IFRD1, IFT140, IFT172, IFT25, IFT27, IFT80, IFT81, IGFALS, IGFL4, IGHMBP2, IGSF9, IKBKB, IL11, IL11RA, IL18RAP, IL20RB, IL4I1, ILF3, ILKAP, IMPG1, INCA1, ING5, INHA, INO80B, INO80E, INPP5B, INPP5E, INPPL1, INTS11, INTS3, INTS6L, INTS8, INTU, IQCB1, IQCC, IQCE, IQCN, IRF3, IRF7, ITGA10, ITGA2B, ITGAX, ITIH4, IZUMO1, IZUMO4, JAKMIP3, JMJD7-PLA2G4B, JRK, JSRP1, KANSL3, KAT2A, KAT8, KCNAB3, KCNC3, KCND1, KCNIP2, KCNJ10, KCNJ14, KCNK7, KCNMB3, KCNT1, KCNV2, KCTD13, KCTD19, KDM2B, KDM5D, KEL, KHDC4, KHNYN, KIAA0753, KIF12, KIFC2, KLHDC1, KLHDC2, KLHL17, KLHL3, KLHL31, KLKB1, KMT2B, KMT5C, KNTC1, KRABD4, KRI1, KRIT1, KRT72, KRTAP5-1, KRTAP5-10, KRTAP5-8, KRTAP5-9, KYAT1, L3HYPDH, L3MBTL1, LAG3, LAMA5, LAT, LCAT, LCN12, LCNL1, LDB1, LEAP2, LEMD2, LENEP, LENG8, LGALS4, LHX4, LIG1, LIME1, LLGL2, LMBR1L, LMNTD2, LPIN3, LRCH4, LRGUK, LRIT3, LRP2BP, LRRC14, LRRC37A, LRRC37A3, LRRC37B, LRRC39, LRRC45, LRRC56, LRRC66, LRRC69, LRRC74B, LRRD1, LRRN4, LRRTM2, LSM7, LSMEM1, LTB4R, LTB4R2, LTC4S, LTK, LTO1, LUC7L, LUC7L2, LUC7L3, LY6G5B, LYG1, LZTR1, MAFK, MAGEA8, MAGEC3, MALSU1, MAMDC4, MAN2C1, MAP2K7, MAP3K10, MAP3K12, MAP3K14, MAP3K8, MAP4K1, MAPK15, MAPK8IP3, MAPKBP1, MARK3, MASP2, MAST2, MAST3, MAT2A, MATCAP1, MATN1, MAU2, MBD6, MBOAT4, MC1R, MCM3AP, MCM7, MCM9, MDC1, MDH1B, MDM4, ME3, MED26, MEF2B, MEGF6, METAP1D, METTL17, METTL3, MFSD8, MGME1, MIA, MIB2, MICAL3, MICALL2, MIGA2, MIIP, MINAR1, MIOX, MITD1, MKNK1, MLLT1, MLLT10, MLLT6, MLXIPL, MMP19, MMP21, MNMIP1, MNT, MOBP, MOK, MORC2, MORN1, MOV10, MPP3, MPP4, MRGBP, MRI1, MRNIP, MROH1, MROH5, MROH6, MROH7, MRPS25, MRRF, MS4A14, MSANTD1, MSANTD2, MSH4, MSH5, MSL1, MSL3, MST1, MSTN, MTA1, MTBP, MTCP1, MTERF2, MTERF3, MTF2, MTG2, MTHFSD, MTRF1, MUC20, MUS81, MUTYH, MXD3, MYADML2, MYBL1, MYBPC3, MYCBPAP, MYH3, MYH7B, MYO15A, MYO15B, MYO19, MYO9B, MZF1, N4BP2L2, NAA40, NABP1, NADSYN1, NAIP, NAPB, NAPSA, NARF, NASP, NAT16, NAT9, NBEAL2, NBPF11, NBPF14, NBPF9, NDUFAF7, NEB, NEIL1, NELFA, NEURL4, NFATC2IP, NFKB2, NFKBID, NFKBIZ, NFRKB, NHERF4, NHLH1, NIBAN3, NKPD1, NKTR, NLGN2, NLRC3, NLRC5, NLRP1, NME8, NME9, NOD1, NODAL, NOL12, NOM1, NOXA1, NOXO1, NOXRED1, NPB, NPEPL1, NPFF, NPHP3, NPHP4, NPIPA1, NPIPB13, NPIPB3, NPIPB5, NPLOC4, NPPA, NR2C1, NR2E3, NRBP2, NRF1, NRN1L, NSD2, NSMCE4A, NSMF, NSUN5, NSUN6, NTN5, NUDT13, NUDT17, NUP107, NUP42, NUP85, NUTM2F, NXF1, OBSCN, OBSL1, OCM, ODAD1, ODF2L, OFD1, OGA, OGFOD2, OGFR, OGT, OMG, OR13J1, OR2A1, OR2B6, OR2H2, OR4F29, ORC6, ORMDL1, OSGEPL1, OTUD3, P2RY11, P2RY4, PABIR2, PABIR3, PABPC1L, PABPN1, PABPN1L, PACS2, PACSIN1, PAGE2B, PAN2, PAN3, PANX2, PAQR6, PARP10, PARP15, PARP2, PARP6, PARVG, PASK, PATL2, PAXBP1, PBX2, PBX4, PCED1A, PCED1B, PCF11, PCGF3, PCNT, PCP2, PCSK4, PDE7A, PDIA2, PDZK1, PGAM2, PGBD2, PGGHG, PGS1, PHACTR1, PHC1, PHETA1, PHF21A, PHF21B, PHF7, PHKA2, PHRF1, PHYKPL, PIDD1, PIF1, PIGL, PILRA, PILRB, PIP5KL1, PISD, PIWIL4, PJVK, PKD1, PLA2G6, PLAC8L1, PLCB2, PLCB3, PLCG1, PLCXD1, PLEC, PLEKHD1, PLEKHG4, PLEKHH2, PLEKHN1, PLGLB2, PLIN1, PLIN5, PLK5, PLXNA1, PLXNB1, PMFBP1, PMS1, PNISR, PNMA3, PNMA5, PNN, PNPLA7, POFUT2, POGZ, POLD1, POLE, POLG, POLG2, POLI, POLL, POLM, POLR2J3, POLRMT, POM121, POU2AF2, POU5F1, POU5F1B, POU6F1, PPAN, PPEF1, PPEF2, PPFIA4, PPOX, PPP1R12C, PPP1R13L, PPP1R16A, PPP1R26, PPP1R35, PPP1R3E, PPP2R3B, PPT2, PPWD1, PRAM1, PRAP1, PRCD, PRDM15, PRELID3A, PRH2, PRICKLE4, PRKRIP1, PROB1, PROCA1, PROSER3, PROZ, PRPF3, PRPF38B, PRPF39, PRPF40B, PRR14, PRR22, PRR3, PRR5-ARHGAP8, PRRT2, PRSS27, PRSS50, PRSS53, PSMC3IP, PSORS1C2, PSTPIP1, PTCH2, PTPDC1, PTPRCAP, PUS1, PVRIG, PWWP3A, QRICH2, QTRT1, RAB11FIP3, RAB24, RABL2A, RABL2B, RAD52, RAD54B, RAD9A, RAD9B, RALGDS, RANBP17, RAPGEFL1, RAPSN, RASA4, RASAL3, RASL10A, RASSF4, RBBP6, RBCK1, RBM17, RBM19, RBM25, RBM28, RBM33, RBM39, RBM44, RBM48, RBM4B, RBM5, RBM6, RBMX, RBMXL2, RCCD1, RCE1, REC8, RECQL5, REM2, REV1, REX1BD, REXO1, RFC4, RFX1, RGL2, RGL3, RGL4, RGS11, RHBDF2, RHBG, RHEBL1, RHOT2, RHOXF1, RHPN1, RING1, RNF113B, RNF166, RNF183, RNF207, RNF222, RNF31, RNF32, RNF44, RNPC3, ROBO3, RPA4, RPGRIP1, RPL36A, RRM2, RSKR, RSPH10B2, RSPO4, RSRP1, RTEL1, RUBCN, RUFY3, RUFY4, RXRB, S100PBP, SACK1H, SAFB, SAFB2, SALL4, SAPCD1, SAXO4, SBF1, SBNO2, SCAF4, SCARF1, SCART1, SCML1, SCN11A, SCN8A, SCNN1D, SCRIB, SCRT1, SCT, SCX, SDR39U1, SDS, SEC16B, SEC31B, SEC61A2, SECISBP2, SELENOO, SEMA3B, SEMA4D, SEMA6C, SENP5, SENP7, SEPTIN1, SEPTIN4, SERINC4, SETD1A, SETD1B, SETD4, SETD5, SETDB1, SF1, SF3B1, SFI1, SFSWAP, SGK2, SGSM2, SH2B1, SH2D6, SH3BP2, SH3GLB2, SHFL, SHISA7, SHROOM1, SIN3B, SIRAL2, SIRT7, SIX5, SKOR1, SLC12A9, SLC13A4, SLC16A8, SLC17A9, SLC22A13, SLC22A14, SLC23A3, SLC24A5, SLC25A14, SLC25A2, SLC25A27, SLC25A29, SLC25A34, SLC25A36, SLC25A37, SLC25A45, SLC26A1, SLC26A11, SLC26A7, SLC29A2, SLC2A11, SLC34A3, SLC39A13, SLC39A5, SLC49A3, SLC5A9, SLC6A1, SLC7A6, SLC7A9, SLC9A3, SLC9A5, SLFN14, SLFNL1, SLX4, SMC1B, SMG1, SMIM45, SMIM5, SMPD4, SMTNL1, SNAPC4, SNORC, SNRNP70, SOAT2, SOFU1, SPACA4, SPACA6, SPAG5, SPAG8, SPATA25, SPATA31G1, SPATA6L, SPATA9, SPATC1, SPDYA, SPDYE1, SPDYE5, SPDYE6, SPDYE8, SPEF2, SPIDR, SPINDOC, SPIRE2, SPNS1, SPPL2B, SPRN, SPSB3, SPTBN5, SRCIN1, SRPK3, SRRM2, SRRM5, SRRT, SRSF11, SRSF2, SRSF4, SRSF5, SRSF6, SRSF7, SSBP4, SSH3, SSUH2, ST8SIA5, STAC3, STAG3, STAT2, STAT4, STK31, STK36, STKLD1, STPG3, STRADA, STRC, STX10, STX16, STX1A, STX1B, STX4, SUGP1, SUGP2, SULT1A2, SULT1A3, SUMO4, SUN1, SUPT7L, SYCE2, SYCP2, SYNGAP1, SYT2, TAF11, TAF1C, TAF6L, TAFAZZIN, TAMM41, TARBP1, TAS1R3, TAS2R10, TAS2R14, TAS2R19, TAS2R20, TAS2R4, TAS2R5, TBC1D10C, TBC1D26, TBC1D3, TBC1D3B, TBC1D3C, TBC1D3H, TBC1D8, TBKBP1, TBP, TBX19, TBX6, TCAP, TCERG1, TCF3, TCHP, TCIRG1, TDRD10, TEAD3, TEDDM1, TEFM, TEKT3, TEKTIP1, TELO2, TENT4A, TEPSIN, TERT, TEX14, TEX29, TFAP2E, THBS3, THEM4, THEM5, THOC1, THUMPD2, TIA1, TICRR, TIGD1, TIGD5, TIGD7, TJAP1, TLDC2, TLE6, TLR9, TMC2, TMC8, TMCO6, TMEM116, TMEM120B, TMEM143, TMEM151B, TMEM184A, TMEM234, TMEM259, TMEM272, TMEM31, TMEM81, TMEM86B, TMEM8B, TMEM91, TMPRSS5, TMPRSS9, TMUB2, TNFAIP2, TNFRSF14, TNFRSF25, TNFRSF6B, TNK2, TNNT2, TNPO2, TNRC18, TNRC6A, TONSL, TOP3B, TP53AIP1, TPCN1, TPCN2, TPGS1, TRA2A, TRABD, TRAF1, TRAF2, TRAF5, TRAIP, TRAPPC14, TREML1, TREX2, TRIM17, TRIM39, TRIM41, TRIM45, TRIM50, TRIM52, TRIM65, TRIM66, TRIM67, TRIM74, TRIOBP, TRMT1, TRMT10B, TRMT13, TRMT2A, TROAP, TRPM5, TRPV1, TSC1, TSC2, TSEN2, TSEN54, TSNARE1, TSNAXIP1, TSPAN32, TSPOAP1, TSSK3, TSSK4, TSSK6, TTC13, TTC14, TTC16, TTC21A, TTC23L, TTC31, TTC36, TTLL10, TTLL13, TTLL3, TTN, TUBE1, TUBGCP6, TXK, TYK2, TYMP, TYW5, U2AF1, U2AF1L4, U2AF2, U2SURP, UAP1L1, UBA7, UBAC1, UBAP1L, UBE2G2, UBN2, UBQLNL, UBXN11, UCKL1, UCN, UCN2, UCP3, UIMC1, ULK1, ULK3, UNC13D, UNC5CL, UNK, UNKL, UPF3A, UPK3B, UPK3BL1, UQCC1, URGCP, UROC1, USF1, USH2A, USP20, USP35, USP36, USP49, USP6, USPL1, UVSSA, VAMP1, VARS2, VASH1, VCPKMT, VCX3A, VEGFD, VENTX, VGLL4, VMAC, VN1R1, VPS9D1, VSIG8, VWA3A, VXN, WDR19, WDR27, WDR5, WDR53, WDR59, WDR6, WDR73, WDR75, WDR88, WDR90, WDR91, WDR93, WDR97, WFIKKN1, WHAMM, WHR1, WHRN, WIZ, WRAP73, WSB1, XAF1, XRCC3, YJEFN3, YJU2B, YPEL3, YTHDC1, ZACN, ZAP70, ZBED5, ZBP1, ZBTB17, ZBTB25, ZBTB32, ZBTB34, ZBTB43, ZBTB48, ZBTB49, ZBTB5, ZC3H11A, ZC3H12A, ZC3H3, ZCCHC18, ZCCHC3, ZCCHC8, ZDHHC17, ZDHHC8, ZFC3H1, ZFP41, ZFP62, ZFPM1, ZFYVE27, ZFYVE28, ZGLP1, ZGPAT, ZGRF1, ZMAT1, ZMIZ2, ZMYND15, ZNF10, ZNF133, ZNF135, ZNF141, ZNF160, ZNF169, ZNF17, ZNF177, ZNF182, ZNF195, ZNF202, ZNF205, ZNF211, ZNF212, ZNF224, ZNF226, ZNF23, ZNF234, ZNF239, ZNF248, ZNF250, ZNF251, ZNF256, ZNF26, ZNF263, ZNF266, ZNF274, ZNF276, ZNF282, ZNF284, ZNF296, ZNF300, ZNF302, ZNF311, ZNF324B, ZNF333, ZNF335, ZNF337, ZNF34, ZNF341, ZNF343, ZNF345, ZNF346, ZNF354A, ZNF354B, ZNF382, ZNF384, ZNF394, ZNF404, ZNF417, ZNF418, ZNF419, ZNF433, ZNF44, ZNF449, ZNF471, ZNF491, ZNF497, ZNF500, ZNF502, ZNF512B, ZNF513, ZNF514, ZNF517, ZNF518A, ZNF519, ZNF528, ZNF529, ZNF530, ZNF534, ZNF540, ZNF541, ZNF546, ZNF547, ZNF554, ZNF558, ZNF559, ZNF57, ZNF577, ZNF579, ZNF580, ZNF586, ZNF587, ZNF594, ZNF598, ZNF600, ZNF605, ZNF621, ZNF628, ZNF646, ZNF667, ZNF682, ZNF692, ZNF696, ZNF7, ZNF700, ZNF703, ZNF707, ZNF732, ZNF740, ZNF75A, ZNF75D, ZNF76, ZNF763, ZNF764, ZNF77, ZNF780B, ZNF782, ZNF785, ZNF786, ZNF789, ZNF79, ZNF793, ZNF80, ZNF814, ZNF823, ZNF83, ZNF837, ZNF839, ZNF84, ZNF841, ZNF846, ZNF862, ZNG1C, ZNG1F, ZRANB2, ZRSR2, ZSCAN18, ZSCAN21, ZSCAN25, ZSCAN26, ZSCAN30, ZSCAN32, ZSCAN9, ZSWIM4, ZSWIM8, ZXDC

Column: Supplementary_Data2.xlsx-Supplementary_Table_VIII-Unnamed_4
Genes (454): AACS, AARS1, ABCD3, ABHD17C, ACO1, ACO2, ACOX1, ACP3, ACSL3, ACTR2, ACTR3, AGA, AHCYL1, AIG1, ALDH9A1, ALG6, AMFR, ANAPC13, ANO10, AP1B1, AP3B1, AP5M1, APH1B, APPBP2, ARCN1, ARF3, ARF4, ARF6, ARFIP1, ARG2, ARL1, ARL14EP, ARL5A, ARL6IP5, ARSB, ASB8, ASTN2, ATP5F1B, ATP5PB, ATP6AP2, ATP6V0D1, ATP6V1A, ATP6V1D, ATP8B1, AZI2, BCL2L13, BECN1, BNIP3L, BORCS7, BTBD1, BTD, C1GALT1C1, CAB39, CALR, CALU, CANX, CAPRIN1, CAPZA2, CAT, CCDC47, CCDC91, CCNC, CCNG1, CCPG1, CCT5, CD164, CD302, CDC50A, CDH1, CERT1, CGRRF1, CHMP3, CHP1, CHTF8, CISD2, CKAP4, CLN5, CLTC, CMPK1, CNIH1, CNOT7, COG2, COMMD10, COPA, COPB2, COPG1, COPS2, COPS3, COPS4, CPD, CPE, CPSF2, CPT2, CREG1, CRYL1, CSTF1, CTBS, CTNNB1, CYB5B, DCPH1, DCTN5, DDB1, DDOST, DDX24, DIPK1A, DNAJB9, DNAJC3, DSTN, DTD2, DYNC1LI1, EAPP, EFCAB14, EID1, EIF1AX, EIF2S1, EIF3J, EIF4E, EIF5B, ELMOD2, EMC1, EMC7, ENPP5, ERGIC2, ERLEC1, ESD, EXOC5, EXT2, FAM114A2, FAM177A1, FBXL17, FBXL5, FBXO22, FBXO25, FBXO8, FMOD, FSTL1, FUCA1, FUCA2, FZD3, G3BP2, GALC, GALNT1, GALNT4, GANAB, GBE1, GDE1, GDI2, GFPT1, GHITM, GINM1, GLB1, GLG1, GLMP, GLOD4, GM2A, GNAI3, GNB1, GNS, GOLM1, GOLM2, GOLPH3, GOLPH3L, GOLT1B, GORASP2, GOT2, GPHN, GSKIP, GSPT1, GTPBP8, GYG1, HACD3, HADHA, HADHB, HBS1L, HDAC2, HEXB, HMGCR, HNRNPH2, HS6ST2, HSBP1, HSDL2, HSP90AA1, HSP90B1, HSPA13, HSPA4, HSPA5, HYOU1, ICMT, IDH1, IFNAR1, IGF2R, IPO11, IPO8, IQGAP2, ISOC1, ITFG1, ITM2B, KBTBD6, KDELR1, LAMP1, LAMP2, LCP1, LIN7C, LMAN1, LMBRD1, LRP11, LRRC28, LRRC59, LRRFIP1, LYRM2, MAGT1, MAN2B2, MAP2K1, MAPK1, MAPRE1, MARVELD2, MBTPS2, MCFD2, MDH1, MED21, MESD, METTL9, MFSD1, MFSD6, MGAT2, MIMS2, MINPP1, MMADHC, MOB4, MOCS2, MPDU1, MPZL1, MRPL19, MRPL35, MRPS27, MRPS35, MTCH2, MTMR6, MTRF1L, NAA30, NAAA, NARS1, NBAS, NCKAP1, NCOA4, NCSTN, NDFIP1, NDFIP2, NDUFS1, NEXMIF, NFATC3, NOMO1, NOMO3, NSF, NUDT12, NUDT15, NUS1, OGFOD1, OR51E2, OS9, OSTM1, PAFAH2, PALS1, PCBP1, PCCB, PCYOX1, PDCD6IP, PDHB, PDIA3, PDIA4, PDIA6, PEX11B, PEX13, PEX19, PEX7, PGK1, PGM1, PHF23, PHKB, PIGK, PIGM, PIGS, PIGT, PIGV, PIP4K2C, PJA2, PLA2G12A, PLBD2, PLEKHB2, PLOD1, PLPP1, PNPLA4, PNPO, POLR3B, POU2F1, PPP1CB, PPP1R2B, PRCP, PRDX3, PRDX4, PREP, PRKAR1A, PRORP, PSAP, PSEN1, PSMD1, PSMD10, PSMD7, PSME3, PTPRN2, PURA, QDPR, RAB11A, RAB18, RAB5B, RAB5C, RABEP1, RAP1GDS1, RB1, RBBP9, RBM47, RDH11, RHOA, RNF11, RNF14, RNF180, RNF185, RNPEP, RP2, RPE, RPN2, RPRD1A, RRAGD, RTCB, RWDD2B, SARAF, SCAMP1, SCARB2, SCP2, SEC22B, SEC23B, SEC31A, SEC62, SEC63, SEL1L, SELENOF, SERBP1, SERINC1, SETD3, SETD7, SETD9, SEZ6L2, SIAE, SLAIN2, SLC17A5, SLC27A2, SLC30A5, SLC35A5, SLC35F6, SLC39A9, SMAP1, SMIM15, SMPD1, SNRNP27, SNX6, SOAT1, SORT1, SPCS3, SPOCK1, SPRYD7, SRBD1, SREK1IP1, SRP68, SRP72, SSR1, SSR3, ST13, STAM, STAMBP, STARD7, STK39, STT3A, STX12, STXBP4, SUCLA2, SUCLG2, SUMF2, SVIP, SYNJ2BP, TAF9B, TCEAL8, TCTN3, TLCD4, TM9SF1, TM9SF2, TM9SF3, TMBIM6, TMCO1, TMED10, TMED2, TMED5, TMED7, TMEM106B, TMEM167A, TMEM181, TMEM254, TMEM33, TMEM59, TMEM87B, TMTC4, TMX4, TRIM13, TSLIG3A, TSPAN1, TSPYL1, TTC39A, TUSC3, TWF1, TXNDC15, TXNDC5, TXNDC9, UBE2G1, UBE2J1, UBE2L3, UBE2Q2, UBIAD1, UBQLN2, UBR3, UBXN8, UCHL3, UFL1, UGGT1, UPRT, VAMP7, VAPA, VBP1, VCP, VPS26A, VPS35, VPS4B, VTA1, VWA8, XBP1, XRCC5, XRCC6, YIPF4, YIPF5, YME1L1, YWHAB, YWHAE, YWHAQ, ZDHHC2, ZMPSTE24, ZNF429

Column: Supplementary_Data2.xlsx-Supplementary_Table_XIII-Unnamed_2
Genes (496): AARS2, ABCC10, ACAD11, ACIN1, ADAMTS13, ADCY6, ADGRF3, AGAP5, AGAP6, AHI1, AKAP17A, AKAP8, AMY2B, ANAPC2, ANKRD10, ANKRD23, ANKRD36, ANKRD36B, ANO8, AP1G2, APBB3, ARGLU1, ARHGAP27, ARHGAP33, ARID3B, ARL17A, ARVCF, ASB16, ATAT1, ATG16L2, ATXN2L, ATXN7L2, AZIN2, B3GAT2, BAHCC1, BICRA, BRD1, BRD4, BRD8, BTAF1, CACTIN, CARD14, CARMIL3, CATSPER2, CATSPERE, CCDC120, CCDC14, CCDC142, CCDC154, CCDC183, CCDC191, CCDC30, CCDC40, CCDC66, CCDC7, CCNL2, CDAN1, CDK11A, CEACAM19, CELF6, CEP164, CEP170B, CEP72, CEP95, CFAP157, CFAP44, CFAP70, CHD2, CHFR, CLCN6, CLHC1, CLK2, CMTR1, CNGA4, CNOT3, CPSF7, CRAMP1, CREBZF, CRTC1, CSAD, CUBN, CUL9, CWC25, CYP2D6, CYP2D7, CYTH2, DCAF8, DDX17, DDX39B, DDX42, DDX5, DDX55, DFFB, DGCR8, DHX16, DHX35, DIDO1, DLEC1, DMTF1, DNAH1, DNHD1, DOC2A, DOT1L, DRC4, DYNLT2, DZANK1, EBLN2, EFCAB13, EFHC1, EHMT1, ELMOD3, EME2, ENGASE, EPOR, EPS8L2, ERAS, EWSR1, EXOC7, EXOSC10, FAM156A, FAM193A, FAM193B, FAM227A, FBF1, FBXL12, FBXL19, FGF17, FHIP1B, FNBP4, FSCN2, GABBR1, GABRR2, GAPDHS, GARIN1A, GBA2, GGA3, GIPR, GOLGA1, GOLGA6L10, GOLGA6L9, GOLGA8A, GOLGA8B, GPATCH1, GPC2, GPR179, GRIPAP1, GTF2IRD2, GTPBP2, H2AC15, HAUS5, HCN3, HDAC10, HDAC6, HEMK1, HIC2, HNRNPH1, HOOK2, HPS4, IFT140, IFT172, IGSF9, IKBKB, ILF3, ING5, INPP5E, INPPL1, INTS3, INTS6L, INTU, IQCC, JMJD7-PLA2G4B, JRK, KANSL3, KCNAB3, KCNC3, KCNIP2, KDM5D, KHDC4, KLHL17, KMT2B, KMT5C, KRABD4, KRTAP5-1, L3MBTL1, LAMA5, LDB1, LENEP, LENG8, LHX4, LIG1, LLGL2, LMNTD2, LPIN3, LRIT3, LRP2BP, LRRC37A, LTB4R2, LUC7L2, LUC7L3, LY6G5B, LZTR1, MAMDC4, MAN2C1, MAPK8IP3, MASP2, MATCAP1, MAU2, MBD6, MCM3AP, MCM9, MDC1, MDH1B, MDM4, METTL3, MKNK1, MLLT10, MLLT6, MNMIP1, MORN1, MOV10, MRI1, MSANTD2, MSH5, MSL1, MST1, MTA1, MTG2, MTRF1, MYO19, MZF1, NAA40, NAIP, NBEAL2, NBPF11, NBPF14, NBPF9, NEIL1, NFATC2IP, NFRKB, NKTR, NOXRED1, NPHP3, NPHP4, NPIPA1, NPIPB5, NRBP2, NSUN6, NTN5, NXF1, OBSL1, OGT, OTUD3, P2RY4, PABIR3, PABPC1L, PAN2, PBX2, PCF11, PCGF3, PCNT, PCSK4, PGBD2, PGS1, PHC1, PHF21A, PHF21B, PHKA2, PHRF1, PHYKPL, PIGL, PILRB, PLA2G6, PLCB3, PLCG1, PLEKHG4, PLEKHN1, PLGLB2, PLXNB1, PMFBP1, PNISR, PNN, POFUT2, POGZ, POLE, POLG, POLM, POM121, PPP1R26, PPP1R3E, PPT2, PPWD1, PRDM15, PRICKLE4, PROB1, PROSER3, PRPF3, PRPF39, PVRIG, PWWP3A, RABL2A, RABL2B, RAD52, RBM33, RBM39, RBM4B, RBM5, RBM6, RECQL5, REV1, RFX1, RGL2, RHOT2, RNF207, RNPC3, RSKR, RTEL1, RXRB, S100PBP, SBF1, SCART1, SCN8A, SEC31B, SEC61A2, SEPTIN4, SERINC4, SETD1A, SETD5, SETDB1, SF1, SFI1, SGSM2, SH2B1, SH3BP2, SHISA7, SIN3B, SIRAL2, SKOR1, SLC16A8, SLC25A27, SLC25A37, SLC26A1, SLC26A11, SLC9A5, SLFNL1, SLX4, SMC1B, SMG1, SMPD4, SNAPC4, SPATA25, SPTBN5, SRRM2, SRSF11, SRSF5, SRSF6, STAT2, STK36, STKLD1, STPG3, STRC, STX16, SUGP2, SUPT7L, SYCP2, SYNGAP1, TAF1C, TARBP1, TAS2R10, TAS2R4, TAS2R5, TBC1D3, TBC1D3B, TBC1D3H, TCERG1, TCF3, TEDDM1, TEKTIP1, TEPSIN, TIA1, TIGD1, TMC2, TMEM151B, TNFRSF14, TNK2, TNPO2, TNRC18, TNRC6A, TOP3B, TRIM41, TRIM52, TRIM66, TRMT10B, TRPV1, TSC1, TSC2, TSPOAP1, TSSK3, TSSK4, TSSK6, TTC14, TTC23L, TTC31, TTLL10, TTLL3, TUBGCP6, TYK2, TYW5, U2AF2, UAP1L1, UCKL1, ULK3, UNC5CL, UNK, UNKL, UQCC1, USP35, USP36, USP49, UVSSA, WDR27, WDR6, WDR73, WDR88, WDR90, WDR91, WDR97, WHRN, WSB1, XRCC3, YJEFN3, ZBTB49, ZBTB5, ZC3H11A, ZDHHC8, ZFC3H1, ZGRF1, ZMAT1, ZNF10, ZNF135, ZNF169, ZNF177, ZNF182, ZNF202, ZNF211, ZNF212, ZNF224, ZNF226, ZNF248, ZNF276, ZNF302, ZNF324B, ZNF333, ZNF335, ZNF337, ZNF341, ZNF345, ZNF354B, ZNF417, ZNF418, ZNF419, ZNF44, ZNF471, ZNF491, ZNF497, ZNF500, ZNF512B, ZNF513, ZNF514, ZNF547, ZNF558, ZNF577, ZNF586, ZNF587, ZNF594, ZNF605, ZNF621, ZNF646, ZNF700, ZNF75A, ZNF75D, ZNF76, ZNF764, ZNF77, ZNF780B, ZNF785, ZNF786, ZNF793, ZNF83, ZNF84, ZNF841, ZNF846, ZNF862, ZRANB2, ZSCAN30, ZSCAN32, ZSWIM8

Column: Supplementary_Data2.xlsx-Supplementary_Table_XV-Table_SXV_Correlation_and_prognostic_analyses_of_the_DNHD1_HDAC6_downstream_transcriptional_signature_in_prostate_adenocarcinoma
Genes (476): AARS2, ABCC10, ACAD11, ACIN1, ADAMTS13, ADCY6, ADGRF3, AGAP5, AGAP6, AHI1, AKAP17A, AKAP8, AMY2B, ANAPC2, ANKRD10, ANKRD23, ANKRD36, ANKRD36B, ANO8, AP1G2, APBB3, ARGLU1, ARHGAP27, ARHGAP33, ARID3B, ARL17A, ARVCF, ASB16, ATAT1, ATG16L2, ATXN2L, ATXN7L2, AZIN2, B3GAT2, BAHCC1, BRD1, BRD4, BRD8, BTAF1, CACTIN, CARD14, CARMIL3, CATSPER2, CCDC120, CCDC14, CCDC142, CCDC154, CCDC183, CCDC30, CCDC40, CCDC66, CCDC7, CCNL2, CDAN1, CDK11A, CEACAM19, CELF6, CEP164, CEP170B, CEP72, CEP95, CFAP44, CFAP70, CHD2, CHFR, CLCN6, CLHC1, CLK2, CMTR1, CNGA4, CNOT3, CPSF7, CREBZF, CRTC1, CSAD, CUBN, CUL9, CWC25, CYP2D6, CYP2D7, CYTH2, DCAF8, DDX17, DDX39B, DDX42, DDX5, DDX55, DFFB, DGCR8, DHX16, DHX35, DIDO1, DLEC1, DMTF1, DNAH1, DNHD1, DOC2A, DOT1L, DRC4, DZANK1, EBLN2, EFCAB13, EFHC1, EHMT1, ELMOD3, EME2, ENGASE, EPOR, EPS8L2, ERAS, EWSR1, EXOC7, EXOSC10, FAM156A, FAM193A, FAM193B, FAM227A, FBF1, FBXL12, FBXL19, FGF17, FNBP4, FSCN2, GABBR1, GABRR2, GAPDHS, GBA2, GGA3, GIPR, GOLGA1, GOLGA6L10, GOLGA6L9, GOLGA8A, GOLGA8B, GPATCH1, GPC2, GPR179, GRIPAP1, GTF2IRD2, GTPBP2, HAUS5, HCN3, HDAC10, HDAC6, HEMK1, HIC2, HNRNPH1, HOOK2, HPS4, IFT140, IFT172, IGSF9, IKBKB, ILF3, ING5, INPP5E, INPPL1, INTS3, INTU, IQCC, JMJD7-PLA2G4B, JRK, KANSL3, KCNAB3, KCNC3, KCNIP2, KDM5D, KHDC4, KLHL17, KMT2B, KMT5C, KRABD4, KRTAP5-1, L3MBTL1, LAMA5, LDB1, LENEP, LENG8, LHX4, LIG1, LLGL2, LMNTD2, LPIN3, LRIT3, LRP2BP, LRRC37A, LTB4R2, LUC7L2, LUC7L3, LY6G5B, LZTR1, MAMDC4, MAN2C1, MAPK8IP3, MASP2, MAU2, MBD6, MCM3AP, MCM9, MDC1, MDH1B, MDM4, METTL3, MKNK1, MLLT10, MLLT6, MNMIP1, MORN1, MOV10, MRI1, MSANTD2, MSH5, MSL1, MST1, MTA1, MTG2, MTRF1, MYO19, MZF1, NAA40, NAIP, NBEAL2, NBPF11, NBPF14, NBPF9, NEIL1, NFATC2IP, NFRKB, NKTR, NOXRED1, NPHP3, NPHP4, NPIPA1, NPIPB5, NRBP2, NSUN6, NTN5, NXF1, OBSL1, OGT, OTUD3, P2RY4, PABPC1L, PAN2, PBX2, PCF11, PCGF3, PCNT, PCSK4, PGBD2, PGS1, PHC1, PHF21A, PHF21B, PHKA2, PHRF1, PHYKPL, PIGL, PILRB, PLA2G6, PLCB3, PLCG1, PLEKHG4, PLEKHN1, PLGLB2, PLXNB1, PMFBP1, PNISR, PNN, POFUT2, POGZ, POLE, POLG, POLM, POM121, PPP1R26, PPP1R3E, PPT2, PPWD1, PRDM15, PRICKLE4, PROB1, PROSER3, PRPF3, PRPF39, PVRIG, RABL2A, RABL2B, RAD52, RBM33, RBM39, RBM4B, RBM5, RBM6, RECQL5, REV1, RFX1, RGL2, RHOT2, RNF207, RNPC3, RTEL1, RXRB, S100PBP, SBF1, SCART1, SCN8A, SEC31B, SEC61A2, SERINC4, SETD1A, SETD5, SETDB1, SF1, SFI1, SGSM2, SH2B1, SH3BP2, SHISA7, SIN3B, SIRAL2, SKOR1, SLC16A8, SLC25A27, SLC25A37, SLC26A1, SLC26A11, SLC9A5, SLFNL1, SLX4, SMC1B, SMG1, SMPD4, SNAPC4, SPATA25, SPTBN5, SRRM2, SRSF11, SRSF5, SRSF6, STAT2, STK36, STKLD1, STRC, STX16, SUGP2, SUPT7L, SYCP2, SYNGAP1, TAF1C, TARBP1, TAS2R10, TAS2R4, TAS2R5, TBC1D3, TBC1D3B, TBC1D3H, TCERG1, TCF3, TEDDM1, TIA1, TIGD1, TMC2, TMEM151B, TNFRSF14, TNK2, TNPO2, TNRC18, TNRC6A, TOP3B, TRIM41, TRIM52, TRIM66, TRMT10B, TRPV1, TSC1, TSC2, TSSK3, TSSK4, TSSK6, TTC14, TTC23L, TTC31, TTLL10, TTLL3, TUBGCP6, TYK2, TYW5, U2AF2, UAP1L1, UCKL1, ULK3, UNC5CL, UNK, UNKL, UQCC1, USP35, USP36, USP49, UVSSA, WDR27, WDR6, WDR73, WDR88, WDR90, WDR91, WHRN, WSB1, XRCC3, YJEFN3, ZBTB49, ZBTB5, ZC3H11A, ZDHHC8, ZFC3H1, ZGRF1, ZMAT1, ZNF10, ZNF135, ZNF169, ZNF177, ZNF182, ZNF202, ZNF211, ZNF212, ZNF224, ZNF226, ZNF248, ZNF276, ZNF302, ZNF324B, ZNF333, ZNF335, ZNF337, ZNF341, ZNF345, ZNF354B, ZNF417, ZNF418, ZNF419, ZNF44, ZNF471, ZNF491, ZNF497, ZNF500, ZNF512B, ZNF513, ZNF514, ZNF547, ZNF558, ZNF577, ZNF586, ZNF587, ZNF594, ZNF605, ZNF621, ZNF646, ZNF700, ZNF75A, ZNF75D, ZNF76, ZNF764, ZNF77, ZNF780B, ZNF785, ZNF786, ZNF793, ZNF83, ZNF84, ZNF841, ZNF846, ZNF862, ZRANB2, ZSCAN30, ZSCAN32, ZSWIM8
